Paper: PMC7447641
Gene lists read by software from the paper's tables and supplementary files (Rummagene). Names were converted to human gene symbols, whatever the organism studied; row order is not kept.

Column: 41392_2020_282_MOESM1_ESM.docx-2-TaregetScan7_1filtered_1
Caption: JMJD3 is significantly overexpressed in ESCC compared to normal tissue (Fig. 1a, Supplementary Fig. **1a–c**)  supplemental materials
Genes (19): C11orf96 CDS1 CHIC1 DNAJA2 DTNA HBP1 KBTBD8 KCNA4 LONRF1 MPPED2 NEUROD1 PLA2G10 PMEPA1 QKI RNF11 SPTSSB TAOK1 ZBTB18 ZMYND11

Column: 41392_2020_282_MOESM1_ESM.docx-2-mirdbV5filtered_1
Caption: JMJD3 is significantly overexpressed in ESCC compared to normal tissue (Fig. 1a, Supplementary Fig. **1a–c**)  supplemental materials
Genes (19): ATP6V1B2 CACUL1 CCNL1 CDS1 CHIC1 CLOCK E2F8 IGFBP3 LONRF1 LRP2 MPPED2 RPS6KA5 SECISBP2L SLC35F1 SOX6 SPTSSB SYT1 WDR44 ZMYND11

Column: 41392_2020_282_MOESM1_ESM.docx-7-Supplementary_Table_7_Primers_used_in_this_study
Caption: JMJD3 is significantly overexpressed in ESCC compared to normal tissue (Fig. 1a, Supplementary Fig. **1a–c**)  supplemental materials
Genes (12): ABCC2 ABCG2 ALCAM CD24 CD44 CXCR4 GAPDH KDM6B MYC POU5F1 PROM1 PTEN
